Source: Rummagene, which extracts columns of genes from supplementary tables. Genes are given as human symbols even where the study used another organism, and not in the table's order.

Genes (140): ABTB3, AGT, AHNAK2, ALOX5AP, ALPG, ANO1, ANTXR1, ANXA1, AREG, ARHGEF16, ARRB1, AZGP1, BGN, C1QL1, C3, CACNA1G, CAMK2N1, CAP2, CAV2, CCDC80, CCNA1, CCR7, CD40, CDK18, CLIP2, CLSTN2, CNN3, COL16A1, COL6A1, COL6A2, CSF2, CSPG4, CXCL10, CYP1B1, CYP4F11, DEPP1, DKK1, DNER, DUSP9, EBI3, ECEL1, EGFR, EML1, ENPP2, EPHB3, EPHB6, ESPN, FA2H, FBLIM1, FERMT2, FGFR1, FLT4, FN1, FRMPD1, GMPR, GNA15, GNAO1, GNG4, GRAMD1B, GSDME, GZMB, HAP1, HBA1, HCK, HES2, HHATL, HLA-DRA, HLA-DRB1, HOPX, HOXA11, HOXB2, HOXB7, HTRA1, HTRA3, IGF2, IL4R, IRF6, ITGA9, ITGAX, KALRN, LGI3, LTF, LYPD6, MAB21L4, MAMLD1, MEGF6, MMEL1, MMP13, MMP9, MSI1, NECTIN2, NKD1, NOS1, NOVA2, NPAS2, NRP2, OLFML2B, PARP9, PAX5, PDGFB, PGF, PLCB2, PPP1R14C, PRKCH, PRKG1, PRR5L, PRSS23, RAB31, RAI14, REEP1, RGS1, RGS9, SEMA3F, SERPINA1, SERPINB6, SERPING1, SEZ6L2, SFXN3, SIRPA, SORL1, SPINK2, SPTB, SV2B, SYT7, TBX2, TGFA, THBS1, THY1, TMEM132E, TMEM163, TMOD1, TMOD2, TNFAIP2, TNS1, TRIM48, UST, WWC2, ZEB2, ZNF385A, ZNF704
Column: 13148_2018_554_MOESM4_ESM.xlsx-GSEA_signatures-Unnamed_1
Caption: associated with PRC2 deregulation in MM, six HMCLs were treated with 1 μM of EPZ-6**4**  Table S3. GSEA signature enrichment of the 264 EPZ-6438 target genes (XLSX 18 kb)

Genes (237): ABLIM3, ABTB3, ACE, ACKR3, ADAMTSL2, AGT, AHNAK2, AIF1L, ALOX5AP, ALPG, ANTXR1, ANXA1, AOC1, AREG, ARHGAP40, ARHGEF16, ARRB1, ASIC1, ATP1B2, ATP8B4, AZGP1, BCAM, BGN, BRSK2, C1QL1, C1QL4, C3, CACNA1G, CAMK2N1, CAP2, CAV2, CCDC80, CCNA1, CCNJL, CCR7, CD300C, CD40, CD7, CDCP1, CDK18, CLIP2, CLSTN2, CNN3, COL16A1, COL6A1, COL6A2, CSF2, CSPG4, CTDSPL, CXCL10, CYP1B1, CYP4F11, DEPP1, DES, DKK1, DMBT1, DMTN, DNER, DRAXIN, DUSP9, EBI3, ECEL1, EFHD1, EGFR, EMID1, EML1, EMP1, ENPP2, EPHB3, EPHB6, ESPN, FA2H, FAM131B, FATE1, FAXC, FBLIM1, FCGR2A, FCRLA, FERMT2, FGF19, FGFR1, FLT4, FN1, FOXN4, FRMD4B, FRMPD1, FST, GBGT1, GFY, GMPR, GNA15, GNAO1, GNG4, GPR161, GRAMD1B, GSDME, GZMB, HAP1, HBA1, HCK, HES2, HHATL, HLA-DOA, HLA-DRA, HLA-DRB1, HLA-DRB5, HOPX, HOXA11, HOXB2, HOXB7, HTRA1, HTRA3, IGF2, IGSF3, IL4R, IPCEF1, IQSEC2, IRF6, ITGA9, ITGAX, KALRN, KCNC3, KIF19, KIRREL2, KREMEN1, KRT80, KRT81, LGI3, LIMCH1, LRG1, LYPD6, MAB21L4, MAMLD1, MBD3L3, MBD3L4, MBD3L5, MEGF6, MEIS3, MISP, MMEL1, MMP13, MMP9, MSI1, MYLK3, MYO7A, MYOM1, NECTIN2, NEURL1B, NHSL1, NKD1, NOS1, NOVA2, NPAS2, NR2F1, NRP2, OLFML2B, P3H2, PARP9, PAX5, PDE9A, PDGFB, PGCKA1, PGF, PLEKHG3, PLEKHH1, PLIN5, PPP1R14C, PRAMEF12, PRAMEF6, PRKAA2, PRKCH, PRKCQ, PRKG1, PROS1, PROSER2, PRR5L, PRSS23, PTK7, PVALB, RAB31, RAI14, REEP1, RGS1, RGS9, SARDH, SEMA6B, SERPINA1, SERPINB1, SERPINB6, SERPING1, SEZ6L2, SFXN3, SH2D1B, SIRPA, SLC34A2, SLC38A3, SLC44A3, SLC5A1, SORL1, SOST, SPEG, SPINK2, SPTB, ST14, ST6GALNAC1, SV2B, SYT7, TAF11L12, TBX2, TGFA, THBS1, THY1, TJP3, TMEM125, TMEM163, TMOD1, TMOD2, TNNT1, TNS1, TRIM43, TRIM43B, TRIM48, TRIM49, TRIM49B, TRIM49C, TRIM49D2, TRIM51, TRIM64, TRIM64B, TRPM5, UST, VANGL2, WWC2, ZDHHC1, ZEB2, ZNF385A, ZNF704
Column: 13148_2018_554_MOESM3_ESM.xlsx-Feuil1-Table_S2_EPZ-6438_Regulated_Genes_in_HMCLs
Caption: associated with PRC2 deregulation in MM, six HMCLs were treated with 1 μM of EPZ-64**3**  Table S2. EPZ-6438 regulated genes in HMCLs (XLSX 32 kb)

Genes (251): ABLIM3, ABTB3, ACE, ACKR3, ADAMTSL2, AGT, AHNAK2, AIF1L, ALOX5AP, ALPG, ANO1, ANTXR1, ANXA1, AOC1, AREG, ARHGAP40, ARHGEF16, ARRB1, ASIC1, ATP1B2, ATP8B4, AZGP1, BCAM, BGN, BRSK2, C1QL1, C1QL4, C3, CACNA1G, CAMK2N1, CAP2, CAV2, CCDC80, CCNA1, CCNJL, CCR7, CD300C, CD40, CD7, CDCP1, CDK18, CLIP2, CLSTN2, CNN3, COL16A1, COL6A1, COL6A2, CSF2, CSPG4, CTDSPL, CXCL10, CYP1B1, CYP4F11, DAPK2, DEPP1, DES, DKK1, DMBT1, DMTN, DNER, DPP4, DRAXIN, DUSP9, EBI3, ECEL1, EFHD1, EGFR, EMID1, EML1, EMP1, ENPP2, EPHB3, EPHB6, ESPN, FA2H, FAM131B, FATE1, FAXC, FBLIM1, FCGR2A, FCRLA, FERMT2, FGF19, FGFR1, FLT4, FN1, FOXN4, FRMD4B, FRMPD1, FST, GBGT1, GFY, GMPR, GNA15, GNAO1, GNG4, GPR161, GRAMD1B, GSDME, GZMB, HAP1, HBA1, HCK, HES2, HHATL, HLA-DOA, HLA-DRA, HLA-DRB1, HLA-DRB5, HOPX, HOXA11, HOXB2, HOXB7, HTRA1, HTRA3, IGF2, IGSF3, IL4R, IPCEF1, IQSEC2, IRF6, ITGA9, ITGAX, KALRN, KCNC3, KIF19, KIRREL2, KREMEN1, KRT80, KRT81, LGI3, LIMCH1, LRG1, LTF, LYPD6, MAB21L4, MAMLD1, MBD3L3, MBD3L4, MBD3L5, MEGF6, MEIS3, MISP, MMEL1, MMP13, MMP9, MSI1, MYLK3, MYO7A, MYOM1, NECTIN2, NEURL1B, NHSL1, NKD1, NOS1, NOVA2, NPAS2, NR2F1, NRP2, OLFML2B, P3H2, PARP9, PARVG, PAX5, PDE9A, PDGFB, PGCKA1, PGF, PLCB2, PLEKHG3, PLEKHH1, PLIN5, PPP1R14C, PPP2R2C, PRAMEF12, PRAMEF6, PRKAA2, PRKCH, PRKCQ, PRKG1, PROS1, PROSER2, PRR5L, PRSS23, PTK7, PVALB, RAB31, RAI14, REEP1, RFPL4A, RGS1, RGS9, SARDH, SEMA3F, SEMA6B, SERPINA1, SERPINB1, SERPINB6, SERPING1, SEZ6L2, SFXN3, SH2D1B, SH3PXD2B, SIRPA, SLC34A2, SLC38A3, SLC44A3, SLC5A1, SORL1, SOST, SPEG, SPINK2, SPRR2B, SPTB, ST14, ST6GALNAC1, SV2B, SYT7, TBX2, TGFA, THBS1, THY1, TIE1, TJP3, TMEM125, TMEM132E, TMEM163, TMOD1, TMOD2, TNFAIP2, TNNT1, TNS1, TRIM43, TRIM43B, TRIM48, TRIM49, TRIM49B, TRIM49C, TRIM49D1, TRIM49D2, TRIM51, TRIM64, TRIM64B, TRPM5, UST, VANGL2, WWC2, ZDHHC1, ZEB2, ZNF385A, ZNF704
Column: 13148_2018_554_MOESM3_ESM.xlsx-Feuil1-Unnamed_1; 13148_2018_554_MOESM3_ESM.xlsx-Feuil1-Unnamed_2
Caption: associated with PRC2 deregulation in MM, six HMCLs were treated with 1 μM of EPZ-64**3**  Table S2. EPZ-6438 regulated genes in HMCLs (XLSX 32 kb)

Genes (62): ABLIM3, ABTB3, ADAMTSL2, ANO1, ANTXR1, ARRB1, ATP1B2, BRSK2, C1QL1, C3, CACNA1G, CAMK2N1, CCNJL, CDCP1, COL16A1, DNER, FAM131B, FBLIM1, FGF19, FGFR1, FOXN4, FRMPD1, GNG4, HAP1, HHATL, HLA-DOA, HOXA11, HOXB2, HOXB7, HTRA1, IRF6, ITGA9, KALRN, KIRREL2, LGI3, MSI1, NECTIN2, NOVA2, NPAS2, NR2F1, NRP2, PDGFB, PPP1R14C, PPP2R2C, PTK7, PVALB, REEP1, SEZ6L2, SH3PXD2B, SLC34A2, SLC5A1, SORL1, SOST, SPEG, ST6GALNAC1, SV2B, SYT7, THY1, TMEM132E, TNNT1, UST, VANGL2
Column: 13148_2018_554_MOESM9_ESM.xlsx-Supplementary_Table_S4_txt-Table_S5_H3K27me3-associated_and_EPZ-6438-regulated_genes
Caption: and a prognostic value in newly diagnosed MM patients (Fig. 6a and Additional file **9**)  Table S5. H3K27me3-associated and EPZ-6438-regulated genes (XLSX 12 kb)

Genes (15): ARRB1, CACNA1G, FBLIM1, FGFR1, IRF6, ITGA9, NOVA2, NRP2, PPP2R2C, REEP1, SLC5A1, SORL1, SV2B, SYT7, THY1
Column: 13148_2018_Article_554.nxml--Name
Caption: were normalized with the MAS5 algorithm and analyses processed with GenomicScape (http://www.genomicscape.com) [26] the R.2.**1**  EZ score genesNRP2REEP1SV2BARRB1CACNA1GFBLIM1FGFR1IRF6ITGA9NOVA2PPP2R2CSLC5A1SORL1SYT7THY1

Genes (31): ACKR3, AHNAK2, ANTXR1, ANXA1, CAP2, CAV2, CLIP2, CTDSPL, DKK1, EMP1, EPHB6, FRMD4B, GZMB, HHATL, ITGAX, KRT80, MAMLD1, MMP13, NR2F1, OLFML2B, PARP9, PRKCQ, PROS1, RGS1, SERPINB1, SEZ6L2, SLC5A1, SPTB, TGFA, WWC2, ZNF704
Column: 13148_2018_554_MOESM7_ESM.xlsx-resultat_requette-Table_S7
Caption: P < 0.05; Fig. 4d and Additional file 6: Table S6 and Additional file **7**  Table S7. 31 EPZ-6438 + combo upregulated genes (XLSX 11 kb)

Genes (29): AZGP1, CCR7, CDK18, COL6A2, CSF2, DKK1, EMID1, FN1, GRAMD1B, HHATL, HLA-DRB1, ID1, KIF19, LRG1, MAB21L4, MAMLD1, MEIS3, PLIN5, PRKCQ, PROS1, SERPINA1, SERPING1, SEZ6L2, SLC34A2, SLC38A3, TAF11L12, THBS1, TRIM49B, TRIM64
Column: 13148_2018_554_MOESM7_ESM.xlsx-resultat_requette-Unnamed_1
Caption: P < 0.05; Fig. 4d and Additional file 6: Table S6 and Additional file **7**  Table S7. 31 EPZ-6438 + combo upregulated genes (XLSX 11 kb)

Genes (159): ABTB3, ACE, ACKR3, ADAMTSL2, AHNAK2, AIF1L, ALPG, ANO1, ANTXR1, AOC1, ARHGAP40, ARHGEF16, ASIC1, ATP1B2, BRSK2, C1QL1, C1QL4, C3, CACNA1G, CAMK2N1, CAP2, CAV2, CCDC80, CCNA1, CCNJL, CCR7, CD40, CD7, CDCP1, CDK18, CLIP2, CLSTN2, CNN3, COL16A1, COL6A1, COL6A2, CTDSPL, CYP1B1, DMTN, DNER, DPP4, DUSP9, ECEL1, EFHD1, EGFR, EMID1, EML1, EMP1, EPHB3, ESPN, FA2H, FAM131B, FBLIM1, FCGR2A, FGF19, FGFR1, FLT4, FRMD4B, FRMPD1, FST, GBGT1, GFY, GMPR, GNA15, GNAO1, GPR161, GSDME, HAP1, HCK, HES2, HOPX, HOXB7, HTRA1, HTRA3, IGF2, IL4R, IPCEF1, IQSEC2, ITGA9, ITGAX, KALRN, KCNC3, KIRREL2, KREMEN1, LGI3, LIMCH1, LRG1, MAB21L4, MAMLD1, MEGF6, MEIS3, MISP, MMEL1, MMP9, MSI1, MYO7A, NEURL1B, NKD1, NOS1, NOVA2, NPAS2, NR2F1, NRP2, OLFML2B, PAX5, PDE9A, PDGFB, PGCKA1, PGF, PLCB2, PLEKHG3, PLIN5, PPP1R14C, PPP2R2C, PRKCH, PRKCQ, PRKG1, PROSER2, PRR5L, PTK7, PVALB, RAB31, RAI14, RGS9, SARDH, SEMA3F, SEMA6B, SERPINB6, SH2D1B, SH3PXD2B, SIRPA, SLC38A3, SLC5A1, SORL1, SOST, SPEG, SPINK2, SPTB, ST14, SV2B, SYT7, TBX2, THBS1, TJP3, TMEM132E, TMEM163, TMOD1, TNFAIP2, TNNT1, TNS1, TRIM43, TRPM5, UST, VANGL2, WWC2, ZDHHC1, ZEB2, ZNF385A, ZNF704
Column: 13148_2018_554_MOESM5_ESM.xlsx-Feuil1-Table_S4_EZH2i_target_genes_are_mostly_bivalent_in_XG7_HMCLs
Caption: EPZ-6438-treated MMC compared to untreated cells (fold change ≥ 2, 1000 permutations, FDR < 0.0**5**)  Table S4. EZH2i target genes are mostly bivalent in XG7 HMCLs (XLSX 10 kb)

Genes (14): BCAM, BGN, CYP4F11, DRAXIN, EBI3, HLA-DRB5, HOXA11, RFPL4A, SEZ6L2, ST6GALNAC1, TMEM125, TMOD2, TRIM49B, TRIM64
Column: 13148_2018_554_MOESM5_ESM.xlsx-Feuil1-Unnamed_1
Caption: EPZ-6438-treated MMC compared to untreated cells (fold change ≥ 2, 1000 permutations, FDR < 0.0**5**)  Table S4. EZH2i target genes are mostly bivalent in XG7 HMCLs (XLSX 10 kb)

Genes (76): ADAM19, AFAP1L2, AHNAK2, ANTXR1, ANTXR2, ANXA1, APOL6, ARF3, ARL6IP5, ATP1A3, ATP2B4, BMF, C4A, C4B, CALHM5, CAP2, CAV2, CC2D2A, CCDC88A, CEMIP2, CFH, CHI3L1, CHST2, CITED2, CORO1B, CPT1A, CTDSP2, CTDSPL, CTHRC1, CTSB, DDN, DTX3L, EMP2, FYN, GPC4, GPR55, HDAC9, HLA-F, HOMER3, ID3, IL13RA1, ITGA8, ITGB5, ITM2C, KANK1, LGALS3BP, MINDY1, MUC1, MYOF, OAS1, PARP14, PARP9, PHLDB2, PKIG, PLD4, PLEK, POLR3G, PPIC, PROS1, PTP4A3, S100A11, SAMD9, SCN9A, SERPINH1, SMOC1, SRGAP2C, STAT2, STING1, TIMP1, TMBIM1, TNS3, TP53INP1, TPBG, TRIM38, XRCC2, ZBP1
Column: 13148_2018_554_MOESM6_ESM.xlsx-compdown_txt-Table_S6
Caption: Using RNA sequencing GEP data, we then compared MM cell lines treated by EPZ-**6**  Table S6. 67 Lenalidomide + combo upregulated genes (XLSX 17 kb)

Genes (77): ADAM19, AFAP1L2, AHNAK2, ANTXR1, ANTXR2, ANXA1, APOL6, ARF3, ARL6IP5, ATP1A3, ATP2B4, BMF, C4A, C4B, CALHM5, CAP2, CAV2, CC2D2A, CCDC88A, CEMIP2, CFH, CHI3L1, CHST2, CITED2, CORO1B, CPT1A, CTDSP2, CTDSPL, CTHRC1, CTSB, DDN, DTX3L, EMP2, FYN, GPC4, GPR55, HDAC9, HLA-F, HOMER3, ID1, ID3, IL13RA1, ITGA8, ITGB5, ITM2C, KANK1, LGALS3BP, MINDY1, MUC1, MYOF, OAS1, PARP14, PARP9, PHLDB2, PKIG, PLD4, PLEK, POLR3G, PPIC, PROS1, PTP4A3, S100A11, SAMD9, SCN9A, SERPINH1, SMOC1, SRGAP2C, STAT2, STING1, TIMP1, TMBIM1, TNS3, TP53INP1, TPBG, TRIM38, XRCC2, ZBP1
Column: 13148_2018_554_MOESM6_ESM.xlsx-compdown_txt-Unnamed_1
Caption: Using RNA sequencing GEP data, we then compared MM cell lines treated by EPZ-**6**  Table S6. 67 Lenalidomide + combo upregulated genes (XLSX 17 kb)

Genes (216): ABHD4, ABLIM1, ABTB1, ACSS2, ADCY6, AHCYL2, AKAP12, ALPK1, ANK3, ARHGEF11, ARMC9, ATP10A, BACH2, BAMBI, BASP1, BLNK, BMP2K, BMP6, BTG1, C1RL, C1orf226, CACNA2D1, CADM1, CADPS2, CAST, CCN2, CD109, CD63, CDC42EP3, CDK14, CEACAM21, CFI, CLU, COBLL1, COL6A3, CPE, CPEB4, CREB3L4, CTSO, CXXC4, DMD, DNM3, DOK4, DPF3, DSE, DUSP22, DUSP4, DUSP5, EFNA5, EPB41L4A, ERRFI1, FBN1, FBXO32, FHL1, FLG, FOS, FOXO3, FRMD6, FUCA1, FURIN, FYTTD1, GALNT10, GBP2, GBP6, GGT1, GLUL, GSN, GTF2IRD2, GTF2IRD2B, GUCY1A2, H2AC6, HBP1, HECA, HFE, HGSNAT, HHLA2, HIVEP3, HLA-A, HLA-B, HLA-C, HLA-G, HLX, HRNR, ICA1, ID2, IFI16, IFI6, IFIT3, IFIT5, IGF1R, IGFBP3, IGFL2, IKZF2, IL32, IL6ST, IRAG2, ITGA2, ITGAV, ITGB1, ITM2A, ITM2B, JAK1, JUP, KCNN3, KDELR3, LAP3, LAPTM5, LHFPL6, LMNA, LPCAT2, MACROD2, MAML3, MAPRE2, MAST4, MCC, MDK, MFGE8, MGLL, MID2, MME, MMP16, MR1, MXRA8, MYL12A, MYL6, MYLK, MYO5B, NBR1, NCALD, NCAM1, NEDD9, NEK7, NEO1, NFKBIZ, NOTCH2, NRIP1, NTRK2, OPTN, PAM, PBXIP1, PCDH7, PCDH9, PDCD4, PDE1B, PHACTR1, PHC1, PHLDA1, PIK3IP1, PLAAT4, PLCL2, PLEKHA5, PLOD2, PLXDC2, POPDC1, PPFIBP1, PPP1R3B, PPP1R9A, PTPN13, PTPRC, PTPRD, PTPRM, QKI, RASGEF1B, RBMS1, RCAN2, RGS2, RHOBTB3, RNF144A, RSPH3, S100A10, SATB1, SDCBP, SEL1L3, SEMA3A, SEMA5A, SESN1, SESN3, SH3BGRL, SH3BGRL2, SH3KBP1, SHISAL1, SHROOM3, SLC12A7, SLC38A2, SLC44A1, SLCO5A1, SLFN5, SLPI, SMAD3, SNTB1, SORBS2, SORT1, SPOCK1, SQOR, ST3GAL6, TJP1, TJP2, TLN2, TMCC3, TMEM47, TMEM86A, TMSB4X, TSC22D1, TSPAN5, TUFT1, UBE2H, UBE2QL1, VCL, VWA5A, XIRP1, YPEL2, YPEL3, YPEL5, ZFAND3, ZFP36L2, ZNF467
Column: 13148_2018_554_MOESM8_ESM.xlsx-upregulated_genes_enrichment-Unnamed_1
Caption: Seventy-six percent of EPZ-643**8**  Table S8. Lenalidomide+EPZ-6438-regulated genes associated with GSEA signatures (XLSX 75 kb)

Genes (74): ABCC1, ACAT1, AHCTF1, ANKRD13B, ANKRD27, ATAD3A, ATAD3B, ATAD3C, B4GALT2, BAIAP2L1, C4orf46, CABLES1, CAD, CARM1, CDC25A, CDC45, CDCA7, CLCN2, CXCR4, DCPS, DDX11, DDX21, DDX51, E2F1, ENTR1, EPOR, FASN, FBXO41, FJX1, FKBP11, FKBP4, GATA2, GEMIN5, GRK6, HDHD5, HES6, HMGA1, HSPD1, IFRD2, LIG1, LYAR, MCM10, MFSD2A, NBEAL2, NPM3, NUDT8, NUP188, PDE4A, PDK1, PIMREG, PRELID1, PRPS1, RAC3, RCC1, RPIA, RRP1, RRP1B, SCARB1, SDC1, SLC16A1, SLC29A1, SLC5A6, SLC6A6, SNAPC4, SRPK1, TCOF1, THAP4, TIMM44, TNPO2, TRAF4, TRAP1, TUBA4A, WDR62, WDR90
Column: 13148_2018_554_MOESM8_ESM.xlsx-downregulated_genes_enrichment-Unnamed_1
Caption: Seventy-six percent of EPZ-643**8**  Table S8. Lenalidomide+EPZ-6438-regulated genes associated with GSEA signatures (XLSX 75 kb)

Paper: PMC6171329
